Paper: PMC11519853
Gene lists read by software from the paper's tables and supplementary files (Rummagene). Names were converted to human gene symbols, whatever the organism studied; row order is not kept.

Column: fimmu-15-1440324.nxml-Table_2-Gene
Genes (7): CCL2, CCL4, HGF, IFNG, IL17A, IL1RN, IL6
